Source: Rummagene, which extracts columns of genes from supplementary tables. Genes are given as human symbols even where the study used another organism, and not in the table's order.

Genes (9): EGFR, ZFHX3, ALK, UBE3A, TNF, ROS1, PAK5, TP53, PTCH1
Column: fphar-14-1132158.nxml--Gene_mutation
Caption: driven gene mutations modulate the TIME and affect the anti-PD-1/PD-L1 therapy in NSCLC patients (**Table 1**)  The association of gene mutations and TME, immunotherapy in lung cancerKRAS-G12DEGFRALKROS1PTCH1TP53ZFHX3PAK7UBE3ATNF-alpha

Paper: PMC9974851
